Gene lists read by software from the paper's tables and supplementary files (Rummagene). Names were converted to human gene symbols, whatever the organism studied; row order is not kept.

Genes (13): BCL11B CDKN2B DNM2 FBXW7 JAK1 JAK3 KIT NOTCH1 NRAS PTEN PTPRC RPL10 WT1
Column: 13045_2021_1114_MOESM2_ESM.xlsx-Sheet1-Gene
Caption: was derived from a T-ALL patient with mutations in NOTCH1 and JAK3 (Additional file **2**)  Additional file 2. Supplemental Table 2 describing the PDX models used

Paper: PMC8223323
